Paper: PMC9920137
Source: Rummagene, which extracts columns of genes from supplementary tables. Genes are given as human symbols even where the study used another organism, and not in the table's order.

Column: molecules-28-01131.nxml--Code
Genes (19): BBS9 C12orf57 C2 C3 C4A C5 C6 C7 C9 CD82 CKLF MIEN1 NUCLEOLIN PLAC8 POLR3F POLR3G POLR3H SUPT20H TBL1XR1
